Paper: PMC7021771 (part 3 of 4)
Gene lists read by software from the paper's tables and supplementary files (Rummagene). Names were converted to human gene symbols, whatever the organism studied; row order is not kept.

Column: 41467_2020_14684_MOESM8_ESM.xlsx-CASZ1_and_MYOD_common_peaks-Gene_Name
Caption: SMS-CTR cells, we found genome-wide co-occupancy among these transcription factors (Fig. 2h). Among the ~**5**  Supplementary Data 5
Genes (1639): RNF24 TYW5 ENDOD1 HPS1 AKAIN1 LRATD1 CD96 KLF4 PGBD5 CATSPERE AKAP11 SHTN1 MTPN EGFLAM GABRA5 ADAM12 STOX2 RYR3 ADAM19 SPTB ZC2HC1A SLC4A3 IFIT1 BASP1 TMX1 CFAP61 DCLK2 ADAMTS20 PSAT1 LRRC30 ULK4 CDYL SEC16B CNTNAP2 NBPF12 MCHR2 LDHD BMPER MAMDC2 HSD11B1 MED26 PHOX2A SERP2 AKNAD1 SNRPC GZMB NR3C2 FRG2B FHIT GOLGA8K PPARGC1B CTNND1 TMEM178A ID3 CIMIP1 SOHLH2 GUCY1A2 CENPF SORCS1 CLEC14A CLXN SNRNP48 RFPL4B PPP1R3C FOXP2 CWF19L2 ABL2 GLI3 ENPEP RPUSD4 CRTAM DORIP1 OLFM4 TBC1D4 IQUB CSNK2A3 ZNRF2 ZAR1L CPQ HERC6 DAGLA AKR1B1 CCDC178 ST8SIA2 ZBTB18 MAN1C1 KRR1 C6orf118 LRCH1 ZNF668 ADAMTS17 STXBP6 TRIM43B CA8 OR4Q3 REEP1 PLEKHA6 OR51T1 MSRB2 SEC14L1 PTPRA PDE3A F3 QPCT DARS1 WWOX MTSS1 WDR70 PKIA SYT6 PPM1L CASD1 SLC30A7 RFLNA CD247 RASL11B NXPH2 FIGN LRRN4 TBX15 CFAP20DC CNN3 GABRA2 HS3ST2 ELF1 CLCN5 FRMD3 PCLO TNP1 KCNA2 GHR HMGCS2 TMEM131L MITF KCNMA1 EBF1 PKHD1 ADGRF3 KSR1 DSEL ERBB4 ACTN4 NARS2 B3GNT2 CFHR3 FYN NBPF8 DESI2 NEURL1 CHRM3 ABCC1 KLHL14 LDAH PSD3 SYT1 ETS1 AMBP RBM20 GALNT15 SLC46A3 C3orf52 COA7 PEX19 PCDH15 PARP8 ZNF608 CEP350 BBS9 COL24A1 TNC PDE5A SLC2A10 CECR2 CENPC KRABD2 CPM TMTC1 FRMPD1 GPRIN3 TGIF2LY MYH3 SUCLG2 TMEM131 CENPO ATE1 SDC2 ZSWIM6 ZEB1 MAML3 THAP5 VTCN1 SYNE3 RPL22L1 LAMP5 MEF2C BLK COL14A1 CBY2 BMERB1 NOS2 RBM18 MCU TAX1BP1 YBX3 PREP MYOT SLC14A2 COXFA4 RPA3 TRPA1 CNOT6L DNAH9 CCL20 NBPF10 NEK7 NR5A2 LYPD6 ITSN2 TAS2R30 SLC24A2 SPTBN1 BMP7 GORAB SORBS2 ARHGEF26 PCDHGC5 COL9A1 PLCB1 PALMD DEDD COBL CAPZB RPRD1B CSMD1 TPM1 ARID5B CLINT1 WNK1 CSNK1G3 ROBO2 EYA4 SCARB1 ALX4 UVRAG AGR2 PBX1 RIMS4 SMOC1 TNFRSF21 MTTP ATF1 TIPARP FBXO32 UACA CDK5R1 PGM3 C1orf162 NMT2 ZFR KRAS LIMS1 MAN2A1 NPY ZNF366 PTGER2 IER5 RYR2 KLF12 SELENOP KBTBD8 TM7SF3 FAM107B SV2B ZBTB10 SLX4IP DCTD MBP ZHX2 FOXD4L1 LRMDA HSD3B1 CLPTM1L NSMAF MYL4 GRAPL MYO10 NRK LRRC1 NFIB ZNF648 KCNA5 TMEM163 NTN4 LYPLAL1 NRIP1 TULP4 LNPK FZD4 HAO1 FOXN3 GJA10 ARHGEF3 TAL2 ENPP1 ATP6V1G3 RUNX1 NRP2 GJD2 GAP43 LPIN2 MAP3K9 KLF5 EXOC6B CBR4 ZNF281 RBFOX2 GNG2 CLASP2 SMNDC1 CHRM2 PLCE1 ADGRL4 CHD6 GHSR MLIP EXT1 ITIH5 CENPU KNOP1 ERICH1 NAV3 LY96 SMPX PRELID3A PGPEP1L ADAM21 CHCHD6 SYPL1 TMCC3 GRIA1 ICA1 ABTB3 CITED1 CDO1 PKDCC STRA8 MYLK4 RUMY4 KIF16B PDZRN3 ARHGAP25 NT5DC3 SACS TUT7 KCNS3 RAD23B TEKT3 COG2 MTCL1 RFK DACT1 HAVCR1 PSMG4 GPR135 OPALIN DEFB112 PDE1A EXTL2 NBPF14 CD34 GBF1 SLC46A2 KCNJ6 ATP1A1 LYN SMIM20 ADRA1D PROM1 SKP2 FOXD4L6 FAM193B LDLRAD3 NEO1 NID2 PSG11 FAM174B RORA BICC1 DUSP10 RBM43 VLDLR OR4D9 PEX2 CPB1 SLC35A3 PPP1R3A MED30 DPYSL5 COL26A1 NENF PITX2 AGTPBP1 PCSK5 KCNB1 HDAC9 SEMA3E NEFM CAVIN2 MSC GGA2 ADO FAM20B TSHZ3 SELENOT FBP1 RFC1 APLNR ANO5 SHISA2 MAPKAP1 PKD2L2 NDN LYG1 CEP41 PRLHR PLK1 WWTR1 ASAP2 PTPN14 POC5 CREB3L2 USF3 PAG1 SLC41A2 VAV3 RASGRP1 RUSC2 IFT43 CLDN12 CDC50B SAMD4A AQR CD28 RNF148 IGFBP7 PLCB4 STRIP2 CD2 MNS1 SSBP2 PRKD1 CHSY1 FBN1 PAPPA PRKAB1 ESD PRSS55 COLGALT2 THBD CYP19A1 CAMK2B CD36 CDY2A CREG1 VWA3B ABRA SLC44A3 SEMA3A NUAK1 RBFOX1 MCTP1 MAPRE1 TOM1L1 SERTAD2 CCDC190 TP53I3 HADHB SNN HS3ST3A1 ACVR2A OR9Q1 NBPF20 DYNLRB2 MAST2 NPVF MAT1A PIK3R1 NADK2 RDH12 ACSL3 ECT2 SLC8A1 PRDM2 SPARC HMGCR TLCD4-RWDD3 IL15 PACSIN2 TAGLN3 TNNC2 KICS2 OR51E2 CYBRD1 TDRP TBC1D19 HSPA12A ILKAP LAMA2 IFNAR1 ALPK3 C1QTNF3 SLC22A23 TMTC2 NPR3 TBK1 MC2R CDIN1 ATF7IP FJX1 ELAC2 SLC16A12 FAM114A2 GRM1 LSM11 IPMK CCDC34 PCDH7 GHRH ZNF536 HABP2 RCN1 AEBP2 NRF1 FOXO3 PLEKHG7 MAT2A ZNF706 ANKRD50 KCNH5 INPP1 FAM9C DDAH1 ZBTB40 FGF7 ATP2A2 ADAMTSL1 CCDC91 VAC14 ANKFN1 DAPL1 FAM180A POPDC2 LRRN1 DHRS4 PGA5 PALLD RUMY1 IL17B THBS1 PDZK1 PUS7L CWC27 BTF3 CBLB HIF1AN MYZAP CDK14 BCL6 ESM1 ANKRD30A ZNF32 TPD52L1 SLC16A9 TRIM9 REV1 INVS EPB41L2 BNC2 TNNT2 OR6M1 OTULINL EMC2 SUSD6 SGCD IGFBP3 ATP8B4 RGS21 MCTP2 NMNAT3 TTN MEF2A CAND1 GSDME TBL1XR1 TRMT10B CAPZA3 HDHD2 PDK1 BAG2 PTCD2 RND3 RNLS SLC35G1 SPAG17 CSMD3 OPCML C11orf87 SEC24B ECRG4 ZNG1B FGD4 BCAT1 CLEC6A GRHL2 NR2F2 FRMD4A TRIM43 FERMT2 ZNF572 FSHR EPS15 FTCDNL1 PLCD4 RIPOR2 TLX3 SOBP LRGUK EMILIN3 SRGAP1 THOC1 PRR5L NPTX2 RALA TUSC3 CHRNA1 PLAGL1 NFYC HOXA3 UXS1 DHFR FAT3 HMGA2 ART3 LANCL1 KCNJ15 EDIL3 KIF26B COL27A1 SLC2A12 NUFIP1 GPR156 TP53BP1 SLC5A8 PDGFC AXIN2 THUMPD2 TUBE1 GALNT1 EGFR MICU2 ARRDC3 FOXD4 LRTM1 RUNX2 ARHGAP18 BICRAL ASAP1 ZNF704 ITGB1BP1 RAB29 ETNPPL PIAS1 BMP4 SIX2 AXDND1 RNF103-CHMP3 HYDIN KIDINS220 CD44 ATAD2B MTURN DNAH5 WBP1L GFRA1 CRH SFRP1 FAM161A TMEM17 SATB2 IFIT2 APOLD1 PON1 FBXO30 DGCR2 SKOR1 ZP4 TRIO BABAM2 GNA14 HIVEP3 RPEL1 GNS LMO7 CA1 RPL24 ANK2 CSRP2 TANC2 SH3TC2 BPIFA1 SPATS2L SH2D4A CIMIP6 C1orf185 PLPP1 EPS8L3 NBPF11 CYB5R1 LGI2 SUMF1 COMMD1 INSYN2A RANBP6 MMD MB21D2 ITPRIP GALM TSPAN12 PTBP2 ITPR2 CCDC112 SLC13A3 ASB4 SNRPN PARP11 C22orf31 TMEM100 VGLL4 PTGER4 CYP3A7-CYP3A51P OSBP LMO3 SERINC5 DEFB4A BTBD16 EML4 MRPL13 AMOTL2 LHX2 NFASC HECTD4 MYH11 TCIM CDK17 PTPRO RHOQ EMP1 ADAM28 COL8A1 OLFML3 BTBD10 NEB DYRK1A PTGR3 USP31 SP8 NTPCR RREB1 ANKRD13A LNPEP ANO2 GLS FOXD4L4 TGM2 TGIF2LX PHLDB2 GABRR2 ZDHHC2 MAP3K1 ZFPM2 NOS1AP ENTPD4 SPHKAP MYRFL TMC3 INPP4B ITGA2 NOTCH2 TNRC6B AFF3 SPMIP3 TRIM69 UGP2 LRIG1 OPN4 MSX2 IRF4 MOCS3 DRD5 DSG1 CEP68 ZFAT TCF12 SMAD3 ARSB FGF6 NET1 SPOPL ITPR1 NRN1 ATF7 CCDC192 SEMA3C OCA2 TOP1 NOG ARHGAP42 ANAPC10 FOXC1 TRIM44 TSPAN5 XKR9 CDCA7L TMEM61 GALNT14 MPZL1 FILIP1L TGFBR2 VXN ADAMTS9 LAMB1 GALNT17 PRRC1 ARHGEF28 SH2D7 BACH2 SLF2 TDRD1 SOX9 WIPI1 SPG21 LARGE1 HLF RCOR3 HOXA1 SSTR4 ABHD2 SLC38A6 RAD51B CALM2 XRRA1 NCK2 ERCC6L2 MYSM1 MYLIP ST6GALNAC3 STAC ABCA4 VPS26C SMIM43 SH3RF2 SRBD1 MEX3C FLT1 KCNMB1 JMJD1C F13A1 NNMT WDPCP LRRC3B PRKCE PTGR1 SLC38A4 STOML3 RASL11A SPTAN1 NR2E3 SS18 CAT VTI1B ESRRG RINL STK33 UNC5D IRS1 FAM151B PCSK2 JAK1 LOXL4 AKAP13 INSM1 ARB2A RAI14 PLXNA2 SPATS1 CWC22 RBMS3 GNAS PAMR1 FGGY FRS2 ATP5MC2 IQGAP1 C1orf226 TNIK DNER PCTP AKIP1 TM4SF4 SELENON ZNF385B DTNA ARHGAP24 TBC1D23 NTM CHGB SCAPER MID1 ZNG1A PLAC8 ERMAP FOXO1 KIF4B SEL1L3 KCNJ2 LRRFIP1 AFAP1L2 IYD BPNT2 CDCA7 FHL2 IRAG1 CDK6 CPO DNMBP ZNF106 MYO18B TBX5 GPR139 PANK1 DUSP6 MYOF SEPSECS HIP1 BOD1 ERG28 ZNF609 OTOR KDELR2 HSPB3 RAB33B TNFRSF19 AMOTL1 OR2S2 TAS2R14 FGD6 UNC5B CSDE1 TAS2R46 GLCCI1 RGS8 RAB18 SSPN VAMP3 NCOR2 LRRD1 DIPK2A CSTF2T C11orf65 POM121L12 CPLANE2 BCAR1 MOXD1 CDC7 PHF21A SLC29A3 STBD1 MKKS TMEM200A KCNC4 RUVBL1 MGMT SRGAP2 ITGA1 HMHB1 SH3GLB1 LHFPL2 SYT16 SMLR1 RELL1 MED21 CDKN3 ZNF326 TBCE FAM110B CCDC97 PIP4K2A BRCA2 MAF RPS6KC1 NODAL C8B SYN3 FAM170A OLFML2B OXR1 MYL1 ATP1B1 MCPH1 TNS3 DUSP26 TLE4 ARPP21 PHC2 NRCAM PGM1 CNKSR3 VASH2 MAP1LC3C NXPH1 RAB22A MAP6 RCSD1 FAT1 TMEFF2 CREB5 CYB561 SIGLEC11 GMPR BARHL2 ZNG1F PLEKHA2 AMIGO2 FSD2 MYLK2 MYBPC1 UBE2R2 NHLRC3 PRAG1 C4orf51 ZNF557 NKX2-3 INKA2 PTPRK ASZ1 RYBP C1QTNF2 NPAS3 C2CD5 CR2 JPH1 SGK1 FMN2 GADD45A GDNF DOCK8 COL25A1 CXCR4 RHOBTB1 AGXT2 FOXD4L3 EAPP KIAA1217 NPTN LMNTD1 ZNF280B PHF14 VGLL2 FBXW4 EDN3 C10orf67 CACNA2D1 MSRB3 ANKS1B KIAA1549 PTCHD3 ACTN2 CAAP1 KANK1 ASIP LTBP1 MTERF1 DCLRE1B SPX UBE2V1 TTLL11 ENOX1 PAIP2B LONRF2 KCNA3 SGPP2 WDR5 PNLIPRP3 INSIG1 EIF2D MAP6D1 CTAGE15 GPD2 KREMEN1 CGGBP1 COL15A1 MICAL2 MRPS30 LRIG3 PRL RGMA XPNPEP1 KIF13B IMMP2L ADAMTS3 EPC2 RHEBL1 PBX3 TBC1D1 GBE1 FAM178B SULF1 DCBLD2 GAREM2 ADGRA3 PCSK1 RASSF10 ODAD2 SPRY1 ADGRL2 COMMD9 OTOGL NR3C1 RPL10L PALM2AKAP2 LAMB4 ZNG1E LPAR1 GJD4 C1orf198 ZFP36L1 SLC38A1 C10orf90 DLD TMSB10 MEX3B CSRNP2 MSRA SDK1 CNOT7 SLC15A5 SASH1 MAP10 GRB10 CDRT4 NMBR ELMO1 CTSO POC1B-GALNT4 OSBPL6 KLF2 MAK SNX29 SHISA9 STARD13 LYSMD4 PRUNE2 CAPN2 ABLIM1 MYF6 CCKAR RBPJ E2F8 MYH8 ZMYND12 SETBP1 CCDC175 FAM170B HIVEP2 POPDC3 FGF1 TACC2 FREM2 FZD1 ZNF365 VSTM4 CHD7 FAM13C LRRC17 ADAMTS2 HS6ST2 NTN1 POMZP3 VAX1 ERC1 TMEM65 GALK2 SYTL2 TADA1 NPS GADL1 ARSJ AICDA ACTC1 PXDNL CCDC81 GRIA2 BCHE FAM184B NFKB2 LACTB SESTD1 HDAC2 CAV3 RIN2 NTRK3 KRTAP19-8 RAB3GAP2 SORL1 WASF3 MMP2 SEMA5B BLCAP RASGRP3 MACF1 PAPSS1 ARHGEF6 FTHL17 C1orf87 FGFR2 MEP1B FAM81B ADCY8 SP3 CTTNBP2NL SPMIP5 CAP2 CDH11 FNDC7 PTHLH DEPTOR MME HUS1B ZNF521 TRMT9B DCN EPB41L3 NUPR2 APAF1 SETD7 CCNG2 SNRPB2 TCAF2 FOXP1 ITGA6 HAS2 PLPP2 ZNF622 RTL3 ZZZ3 TASP1 SERPINE3 DTWD1 COL1A2 CSGALNACT1 C11orf91 DAPK1 SCML4 RGMB PGBD2 CEP162 CYRIB RFXAP RPRM GREM2 STK31 CEP112 BTBD3 AFAP1L1 CDY2B RALGAPA2 ANKRD60 CDY1 FAM177B ANXA3 BAIAP2L1 EXTL3 LGALS8 PLAC1 PCDH8 MEGF10 RBMS1 ZDHHC17 PARVA LIMK2 TMEM11 ETV1 MUSK PIRT ATXN7L1 TMEM74 NR2C1 TTI1 AHCYL2 ICOS EGLN3 HMGB2 NSFL1C NBPF1 IGFBP5 TCF7L2 CRISP1 PCED1B LEUTX ALCAM LAMC2 ADAMTS16 MSS51 SPATA6 RTN4 TAF1B SGCG PDE4DIP FOXD4L5 RUMY2 NGF ACVR1 LRRTM4 TMEM205 DLG2 MTHFD1L MRPS28 FER1L6 HAO2 FAM133B XKR6 YWHAQ RRAS2 EPHA7 MACROD2 FBLN1 TAFA4 ITGA9 ZNRF3 MYH2 XPO7 MOGAT1 PIGS ANXA2 NFIA TTLL7 PDE4B OVCH1 DUSP4 EFHC1 JCAD JDP2 MMADHC STK39 ZBTB14 TRPS1 LHFPL6 TMC6 LMOD2 ADAMTS6 PPP1R12B ARFGAP2 DAAM1 KNL1 GPR88 SFSWAP ACAN PPARGC1A STIM2 DST GHITM CHRNB2 TGOLN2 ANKS1A VGLL3 FILIP1 ADGRF1 ATOH1 KDM3A COL19A1 TNFAIP8 CRIPT KLHL29 SPATA31D1 PHLDA1 PCMTD1 CNTN5 C9orf85 HOMER2 YJU2B CCDC149 SPP2 RBM24 TECPR1 LCLAT1 ADAMTS8 IRF2BP2 PRICKLE1 PRKG1 CCSER2 CDA MYO5B MACIR CEP57L1 HEG1 CCND2 RPS6KA2 DEFB4B DLC1 NPL C1orf105 NCALD STAC3 ATF3 SNTB1 RASSF3 LIMA1 CDY1B DUSP22 ECHDC3 CDH5 TIMP3 CDK13 PPIAL4D BANK1 CELF2 TLR10 B3GALT2 MGAT1 SLC24A3 BRINP1 QTMAN MPP7 MT1HL1 HTR2A TGFB2 COL11A1 FRMD6 TNR SEPTIN4 TRPC4 CACNA1E BMAL2 ADGRV1 STC1 DENND2B VRK2 TACC1 TMEM260 HHAT CDKAL1 SOX6 RSU1 RPE DCLK1 STUM ARSK GAS1 TANC1 TRMT5 SETD2 BIRC6 LBH ATP8A2 PTPRD AP1B1 MTRF1 C1orf21 CYTIP TSEN15 CEP44 COLEC12 EYA1 SESN3 GRAP GRAMD1B SLC25A26 MAP3K7CL AAR2 GIT2 MANSC1 HSPH1 CD53 SPRED2 WIPF3 ANO6 OTP HS3ST1 ARL4A CD180 RAP2B NLRP14 CDC42EP3 EN2 CNIH3 SYNE1 EEF1AKMT1 TET2 HIF1A MCFD2 CCR6 IFT52 PTGFRN TM4SF20 SIPA1L2 SPATA13 SNTG1 MYPN ADAM23 SLC30A8 CPA5 CPA1 CERKL CALU SLCO3A1 GSG1 XIRP2 TRIB2 SAMD3 LRFN5 CERS3 MAP2 TRIL PDE4D SCHIP1 ROBO1 TLE1 COLGALT1 CCNY RNF122 GASK1B TMEM119 RXFP2 PSMC3 JARID2 STMND1 SLC22A6 SVIL GMDS TEAD1 GRIN3A CCM2 IPO8 GRIA4 GALNT7 MTNR1B DDI1 LAMB3 CTNNB1 ZFHX4 CCNG1 TSPAN3 PPP1CB NDUFAF5 DOCK10 ARMC3 TSC1 GALNT10 CYTH1 TRAM2 STT3B SLC36A2 BEST3 FSTL1 NCKAP5 CCSER1 ETV6 BMP2 LUZP2 CCDC146 C1orf52 SIRT4 ABLIM3 NAALADL2 GNAI1 OMG AUTS2 GPAM TCEA1 SMIM31 MYCL CPEB3 ACTL7B CHST15 SLC44A1 MYOM1 RERGL TRIM32 EPHA3 XRCC5 ABL1 APOL5 LSMEM1 PIK3R3 RFX8 FMN1 ST6GALNAC5 ARHGAP21 MDGA2 ARL4C MSGN1 CLDN23 ANKRD1 BCAR3 AVEN ZBTB20 SDHB MYOZ2 EBNA1BP2 AGPS UTRN MET POFUT3 SMARCA2 ENAH CASS4 YTHDC2 ZNF277 FNDC5 TMEM170B FAM3C MDM4 AKAP6 NAV2 XCL1 ZNF354C GPRC5B CDK1 PITPNB MYOG DMAC1 UCHL1 PDLIM3 CNTN3 FHOD3 NCAM1 OR56B4 TG HHIP

Column: 41467_2020_14684_MOESM8_ESM.xlsx-CASZ1_specific_peaks-Nearest_Ensembl
Caption: SMS-CTR cells, we found genome-wide co-occupancy among these transcription factors (Fig. 2h). Among the ~**5**  Supplementary Data 5
Genes (590): DCP1B CGNL1 EFCAB10 LYRM1 WNT8B IFFO2 BPNT2 SAMD5 GADD45A FLI1 S100A11 MSRB3 ATP9B ZFHX4 SORBS2 SSBP2 RAD51B SCOC CDK6 PRSS23 ATE1 TRIM2 CTBP2 FAM174B ACADSB PTPRF GCOM1 HIPK2 RTN4 BMP4 SBNO2 TNRC6B DYRK1A SYNM PLXNA1 ST8SIA2 RAD21 PARP1 BNC2 SLC4A7 ACVR2A FAM133B TLE1 NDRG1 SMYD2 FAM185A ATF7 BTBD19 CHD7 ST3GAL4 TRAF3IP2 BTBD3 MTURN GTF3A MDGA2 VGLL4 PALM2AKAP2 RALGAPA2 FRG2 CMA1 SLC38A6 BHMT SMARCB1 GLRB EMC2 SIPA1L1 XPNPEP1 FOXP2 OTOA LRMDA ETV6 CCDC141 ARHGEF28 ERCC2 SMLR1 NTF3 QPCT ARHGEF18 ATP8B4 MPRIP SRGAP2B KIAA0232 MBP RUSC2 SIX1 ALCAM PTPRD AGBL3 TANGO6 L3MBTL3 PABPC4L ELAC2 GOLGA8K DGKI BARX2 C1orf105 NFKBIZ THUMPD2 NRCAM DYNC2I1 AKAP6 STUM NUAK1 ACVR1 ACBD6 PXDN CIMIP6 ANKRD55 TOM1L2 THOC2 SLC38A1 EYA4 KIF4B ADAMTS6 SGCD TRPA1 ART1 RPRM OPCML QTMAN SCCPDH ODAD2 IPMK ARHGAP12 PDE3A TMEM178A IL17B ADAM12 VXN GDNF CALD1 YBX3 TEAD1 EPB41L2 DAAM1 ARHGAP18 STRA8 PHLDB2 UTY STARD13 CNTN5 NAV3 NBPF6 BNIP3L STXBP6 LPP PPFIBP1 CARTPT ZNF595 SPZ1 GAS1 TRPS1 STK39 SHISA9 MROH9 PARVA LMO7 ZNF148 ZAR1L RXFP2 USP47 ARID5B SCN9A TEKT3 SH2B2 ABHD10 CCSER1 PGPEP1L COLGALT2 CRIM1 CD96 OTOR SRBD1 CDY1 SIRPB2 NID2 HS3ST4 PIP4K2A NBPF3 SIPA1L2 CLDN23 TNC BFSP2 KCTD12 GJA5 STAP2 PDE4D MAGI1 INSM1 GMCL1 SHROOM4 CDC27 TSEN15 ANKRD30BL MCC PLCB1 LRCH1 LPAR1 ATXN7L1 ARB2A COL15A1 ANXA2 NOL4L PHF21A SHISA2 TXNDC8 TRIM43 ASB4 ARRDC4 PBX1 SLC14A2 HCN1 ZNF521 SLC44A3 CDK14 LCORL ZNF608 SNRPN MSGN1 ZNF716 NBPF10 ZFP64 SOX5 AKR1B1 RSPO2 CACNA2D1 SLC24A3 PPARGC1A CABCOCO1 ARHGAP17 SCAPER RBPJ TSPAN12 GLCCI1 ASAP1 KICS2 DRD2 LRP12 SCG2 C2CD3 FAM50B PCDHAC2 NBAS MTBP HIVEP2 LAPTM4A TMEM200A GHR TP53BP2 MAP2K1 RAVER2 PDE4DIP TCF7L2 SAMD4B RRAS2 TNS3 PAPSS1 C10orf90 PTCHD1 ANGPT2 ABLIM1 CWH43 MAPRE2 EDEM3 FAHD2A RLN1 WDFY2 GATB WIPF3 RAD23B TAX1BP1 POLR2M SRGAP2 KTN1 FOXD4L5 ESM1 WDR45B DIPK2A NOTCH2 RICTOR BBS9 MAP1A SLC2A12 CAVIN2 DOK5 GCK SOX6 PHRF1 MYNN NPNT WDR41 SYCP2 SESN3 ETNPPL SPAG17 PCSK1 TRIO CCT8L2 PTPRO DYNLRB2 FRMD6 LBR MED30 EPHA3 CD36 CCN2 SLC14A1 PLEKHG3 PBX3 CD226 KDM5D ATF7IP REV1 CSGALNACT1 PLPPR4 SASH1 CSNK2A3 TSPAN3 COL1A2 CNOT4 GNAI1 IRS1 ABCA4 GBF1 PCLO MANSC1 STMND1 SH3YL1 INSYN2A ARHGAP32 ITSN2 EPHB4 GPRIN3 KCNJ6 MPP7 DDAH1 RAB18 ADAMTS16 LHFPL2 MMADHC FBXO30 RERGL SLX4IP THBS1 IPO8 SAMD9 OSBPL8 HHAT CD200 RBFOX2 PDGFC EHBP1 SBSPON MYOF SCML4 TRIM45 TCF21 VAMP3 IPCEF1 LMNB1 TFEC TNFRSF19 MOXD1 STX11 DTNBP1 FGF2 VGLL2 NR1I2 CHRM3 TSHZ3 AUTS2 DOCK5 MTUS2 SYCP3 MACROD2 GLI3 BET1 VLDLR POLR3GL EGFR MRPS28 ADGRV1 SH2D4A CDH2 DDR2 PIK3R1 ADCY8 MNS1 PLCB4 PRKD1 OGDH TBL1X ELMO1 TBC1D4 SLC38A4 N4BP2L2 TTC23 CDY1B PCDH7 PARD3B FGL2 HSPA12A GPX8 SCO1 NRP2 PGRMC2 CCDC91 HS3ST2 ARSA CDC50B MTERF1 THBD LRATD2 SPTBN1 SLC38A9 CCNB1IP1 PDE10A JCAD CIMIP1 CDY2B PALLD RGS4 HSD17B12 LDB2 TRMT5 RUMY1 TLCD4 FOXP1 TANK FRMD4A CCNG2 ANTXR2 RAMP1 MAMDC2 XCL1 NUAK2 ETS1 INSIG1 MEGF10 RASSF10 MAB21L2 RUMY4 FAM3C FERMT2 PRG4 CTNND2 CAPZA2 KIF13B ATP8A2 EGF EVA1A SPRED2 NTPCR ICE2 COL14A1 SYBU NT5C2 OXR1 BMPER IGFBP3 NCOA7 SORCS1 COX4I2 NOG CITED1 SIRT4 CSNK1A1L NBPF1 ZNF184 FERD3L CEP63 KIRREL1 SMIM20 CAND1 KCNMA1 TNFSF18 NAV2 PCED1B UPP1 CDC42EP3 LAMB1 EDN3 MEF2C IPO11 PDE1A CLK4 CASD1 GDAP2 ZNF706 GNAS SLC1A3 C1orf116 TMEM244 KIF16B NR2F2 DCLK2 DCLK1 SMAD9 TMC3 MAP3K1 GPR135 DNER ING3 LAMA2 KREMEN1 HABP2 CREB5 XYLT1 NPVF GBA3 CCDC80 MLIP CD200R1L AP2A2 SEMA3E SCAI COL8A1 CREG2 SLC30A8 IMMP2L EFEMP1 ADGRL2 SHPRH FADD LRRC52 SLC8A1 DHX32 ALX4 PLBD1 SGCG SSTR4 FBP1 LMO3 OVCH1 NAV1 EXT1 DEK HIVEP3 EBF1 FOXA1 ANKFN1 LRFN5 NEUROG1 RBMS1 PHC1 KANSL1L LMOD2 EMP1 RAP1GAP ANO4 INPP5A PFDN4 GJA10 GPR156 FSTL1 IL26 POSTN SNRPB2 ESD JPH1 DUSP26 KATNIP CDCA7 USF3 FZD1 DDX25 CDK1 LRRIQ3 EBF2 HACE1 PCDHB14 PPM1H CEMIP2 SAMD4A THSD4 IRF2BP2 VWA3A SVIL RGS7 NCKAP5 FGGY COQ2 PARD3 ITPR1 LGALS8 STC1 MTUS1 USP31 DACT1 PHF14

Column: 41467_2020_14684_MOESM8_ESM.xlsx-CASZ1_specific_peaks-Gene_Name
Caption: SMS-CTR cells, we found genome-wide co-occupancy among these transcription factors (Fig. 2h). Among the ~**5**  Supplementary Data 5
Genes (588): SCOC BFSP2 XCL1 GAS1 GJA10 RPRM COL14A1 KICS2 PHF14 DACT1 LRCH1 PGPEP1L DNER FRMD4A SH2D4A ANO4 SRBD1 DYNC2I1 ARID5B NTPCR PCED1B MTERF1 PCDHAC2 L3MBTL3 CHD7 SAMD4B CCSER1 WDR45B CABCOCO1 INSIG1 STAP2 ZNF595 AGBL3 GPRIN3 DHX32 MDGA2 POSTN ANKFN1 CSNK1A1L CALD1 UTY VGLL2 OPCML SPZ1 RERGL ATP8A2 XYLT1 FGGY NBPF1 CDC42EP3 CACNA2D1 LPP C2CD3 DYRK1A MRPS28 ELMO1 PXDN PDGFC CCN2 GJA5 LAPTM4A MPP7 CD96 ARRDC4 SLX4IP NOG GPR135 SIRPB2 DGKI ST3GAL4 PARD3 MSRB3 ARHGAP17 RSPO2 RAMP1 SMIM20 ABHD10 MAP3K1 BMP4 ARHGEF18 ESD RASSF10 PPFIBP1 GTF3A MEGF10 SPTBN1 FAM174B KIRREL1 ZAR1L PLCB1 CNOT4 TNRC6B MNS1 ARHGAP32 PLXNA1 WIPF3 COL15A1 ARHGAP18 EPB41L2 SCAI KTN1 PRG4 MAPRE2 LMNB1 CTNND2 ADCY8 POLR2M MAB21L2 KIF16B SYCP3 MMADHC TRAF3IP2 CD200 SCG2 ZFHX4 FGF2 DCLK2 VXN ARHGEF28 ADGRL2 RUSC2 COL1A2 OVCH1 SRGAP2B LAMB1 EMC2 PDE1A SLC24A3 LGALS8 MTUS1 ZFP64 EDEM3 PPARGC1A REV1 POLR3GL EPHA3 WDR41 MYNN TRPA1 TCF21 TSPAN3 PLBD1 THBD TRPS1 SLC2A12 ATXN7L1 CMA1 COQ2 THUMPD2 PAPSS1 TNFSF18 SLC8A1 CD36 KCNJ6 SNRPN C1orf105 ART1 COX4I2 AP2A2 CDH2 MAP1A IL26 DIPK2A TSPAN12 FGL2 MLIP NCKAP5 HACE1 FOXP2 ETNPPL OTOR GDAP2 ITPR1 ANKRD55 SMAD9 ADAM12 GNAI1 CLDN23 FBP1 ATP8B4 MPRIP EGFR SH2B2 NEUROG1 IPMK PHC1 SORCS1 ZNF521 LRP12 RBFOX2 MAGI1 FOXD4L5 CASD1 RUMY4 EPHB4 TSHZ3 USF3 TEAD1 CSGALNACT1 SBNO2 PTPRO MYOF CDCA7 SCML4 HCN1 CCDC80 BNC2 PGRMC2 C10orf90 C1orf116 FAM185A SLC38A9 FAM133B ZNF184 NDRG1 PALM2AKAP2 CD226 SORBS2 QPCT SASH1 RLN1 ALCAM ACADSB WDFY2 TRIO ANKRD30BL INSM1 CIMIP6 IRS1 NRP2 TTC23 SGCG SEMA3E TANGO6 BARX2 PBX3 CEP63 ELAC2 PALLD LCORL GCK FRG2 NBPF10 DYNLRB2 PHLDB2 IFFO2 ZNF608 STRA8 FAM50B CAVIN2 N4BP2L2 FADD TXNDC8 MSGN1 OSBPL8 GOLGA8K CDY1B ALX4 TRIM2 TCF7L2 EFEMP1 EYA4 SCCPDH SSTR4 PARP1 MYZAP NID2 MAP2K1 ETV6 NAV3 GMCL1 ATF7IP ODAD2 RRAS2 CD200R1L IRF2BP2 PRKD1 ERCC2 AKAP6 CDY1 DEK HIVEP2 UPP1 USP31 VWA3A PCLO COLGALT2 EXT1 PHF21A GPX8 ST8SIA2 MBP CARTPT SSBP2 PHRF1 ARSA TBL1X NT5C2 KATNIP MROH9 SHISA9 STK39 CAND1 ANGPT2 PABPC4L SIRT4 PFDN4 ADGRV1 SCAPER TMEM178A SH3YL1 CCDC141 ATP9B NAV2 RXFP2 CDY2B MCC FRMD6 MOXD1 EVA1A PRSS23 BMPER LHFPL2 CGNL1 NUAK2 WNT8B FAHD2A MTURN IPCEF1 SIPA1L1 THOC2 IMMP2L PCSK1 TRMT5 CDC27 NTF3 CCT8L2 CDK14 STUM TNFRSF19 BTBD19 MTUS2 SOX6 PLEKHG3 IPO8 KIF4B SCN9A MED30 TNC KIF13B NCOA7 BHMT CITED1 BTBD3 S100A11 SLC4A7 SPRED2 MACROD2 PCDH7 RALGAPA2 TMEM244 ICE2 NBPF3 LMO3 DOK5 GADD45A TNS3 HSPA12A IGFBP3 ANXA2 SYBU NOTCH2 HIVEP3 STARD13 FOXP1 CWH43 RAP1GAP MAMDC2 CCNG2 DDR2 GATB LYRM1 PIP4K2A DDX25 FERMT2 LAMA2 PCDHB14 EMP1 OTOA HSD17B12 ARHGAP12 ZNF148 TRIM43 ZNF716 LMOD2 PTPRD ZNF706 FERD3L STX11 INSYN2A ANTXR2 CLK4 CDK6 MTBP SBSPON TMEM200A NBPF6 TSEN15 TFEC SAMD5 SLC38A4 PIK3R1 SYNM FSTL1 TMC3 NPNT CTBP2 BBS9 IL17B DTNBP1 EDN3 FBXO30 SESN3 GBF1 GPR156 CHRM3 EBF2 SLC1A3 LRFN5 EHBP1 SYCP2 CREG2 KIAA0232 FOXA1 XPNPEP1 SHROOM4 LRRC52 SGCD KCTD12 LMO7 HS3ST4 CREB5 CSNK2A3 KANSL1L STXBP6 TLCD4 SHISA2 ASB4 PDE4DIP PLCB4 SCO1 KREMEN1 RUMY1 SVIL PTPRF ASAP1 PDE4D RAD21 NOL4L GLI3 COL8A1 ATE1 LRMDA RAD23B SNRPB2 USP47 HS3ST2 ING3 MICAL2 SOX5 CDK1 SIX1 STMND1 NPVF MANSC1 GLCCI1 BNIP3L ESM1 SIPA1L2 KDM5D SMLR1 TRIM45 SLC14A1 NRCAM PBX1 THSD4 ATF7 RTN4 VAMP3 VGLL4 PPM1H SAMD9 LPAR1 STC1 SMARCB1 NR2F2 FLI1 HHAT JCAD OXR1 CDC50B FAM3C PARVA SLC44A3 SLC14A2 GNAS ETS1 VLDLR DAAM1 GHR ABCA4 NR1I2 ACVR1 PDE3A EFCAB10 AKR1B1 RGS4 EBF1 DCP1B RAB18 TP53BP2 LDB2 THBS1 CRIM1 DUSP26 PARD3B PDE10A CNTN5 NBAS TEKT3 EGF TANK OGDH RBPJ MEF2C HIPK2 CAPZA2 INPP5A RAD51B KCNMA1 DDAH1 DRD2 RGS7 SLC30A8 GLRB SRGAP2 BET1 CCNB1IP1 SMYD2 NAV1 CEMIP2 DOCK5 ADAMTS6 LBR SAMD4A SPAG17 GBA3 CIMIP1 ADAMTS16 HABP2 YBX3 QTMAN SHPRH SLC38A6 LRRIQ3 AUTS2 NUAK1 GDNF RAVER2 TBC1D4 TAX1BP1 PLPPR4 DCLK1 NFKBIZ TLE1 SLC38A1 CCDC91 LRATD2 BPNT2 ACVR2A SMIM23 TOM1L2 PTCHD1 FZD1 RICTOR ITSN2 ABLIM1 JPH1

Column: 41467_2020_14684_MOESM13_ESM.xlsx-CASZ1b_direct-targets_list-Gene_name; 41467_2020_14684_MOESM17_ESM.xlsx-Fig_5a-Figure_5a; 41467_2020_14684_MOESM17_ESM.xlsx-Fig_5a-Unnamed_9
Caption: 586 genes were found to be bound and transcriptionally regulated by CASZ1b (Supplementary Data **10**)  Supplementary Data 10
Genes (564): PALMD SEMA3A POLD4 MYOD1 CITED1 FSBP PIK3CG TEAD4 KHDRBS3 PDP1 RIMS1 VSTM4 RAB30 DOK1 ANKRD1 SIM2 FGF2 GEM NEFL SERPINE1 LGALS3BP KCNJ12 THY1 PI4K2B ZNF618 KLF4 SOX4 BEAN1 XIRP1 NTM CDK14 TP53INP2 CRIM1 SOX2 NRN1 BASP1 TBC1D19 SLC67A2 DDX60 SYT16 MAN2A1 SPECC1 RAB6B PTGFRN SSH1 UXS1 SERPINE2 NRP1 RASSF4 KIF5C PRTG HECTD2 MAPRE2 NAV3 RUBCN GPRC5A LDLR TLE1 SIPA1L2 LAMB1 POU3F2 SPATA13 AMOTL1 PCDH1 C1GALT1 ZNF608 CSRP2 MSX2 APLN SMPDL3A CPQ IGFBP3 TRAM2 IL1RAP ARHGEF3 BDH1 DKK3 AVPI1 PRKCE FRMD6 ZNF658 SLC7A2 SEMA3E SNPH COL1A2 OSBP2 VGF ZMAT3 PPL ZNF385A MEF2D EBF1 N4BP3 ABTB2 LURAP1L TYRO3 PTPRK PHYHIPL NDFIP1 CASP7 TMEM132C IGFBP5 ZHX2 MTUS1 COLGALT2 ARID5B TEX19 IRF2 SUSD6 PDE3A FLT1 BFSP1 GREM2 AMPD3 LGR5 NEO1 DPYD ANGPTL2 PKIG SLC25A24 IFIT3 SH3PXD2A CD36 MARCKS LOXL4 ASTN2 LMO3 C9orf72 DDR2 GALNT1 DACT1 DOCK2 FMN1 H2AC21 EPB41L4B ADAMTS17 PPFIA4 PRRX1 PDGFC LMX1B CPA5 CCDC80 GFRA1 RGS3 ARL4C ERN1 RNF217 DLX1 ITGA11 GPX8 SHISA9 PHLPP1 SLC1A4 MPP7 NETO2 PRPF40B EGLN3 RARB TRIL SCD5 GRIN2A MAF FJX1 CHGB FOXP1 CPEB4 NGF ERC2 F3 PIM1 GOLGA8A B3GALT2 VCAN SMOC2 ALK FRMPD1 STXBP6 SYNE3 CAV1 FBLN2 NR3C1 TLR6 ATOH8 TRIM9 NUDT12 CGNL1 GHR CD55 BDNF KAT2B SIPA1L1 ZBED11 NR2F1 DTNA IQGAP2 ARHGAP22 IL20RA CHN1 TANC2 PGM1 FAT1 LIFR KLF3 GNAI1 BICC1 PTPRD HEY1 TYW3 RASSF5 SPRY1 MUSK TAOK3 RBM24 FAT3 PKIA PHF19 ZBTB18 FBN1 ICOSLG JUN VASH1 SLC7A7 PLAU LPAR1 DLC1 LZTS1 L3MBTL3 SCN7A MCHR1 ALCAM CNN1 FZD7 ARSJ TGFBR2 BAIAP2L1 ARHGAP42 KISS1 CYP26B1 FGFBP3 OLFML3 SNCG CDH11 HSPB8 SLCO5A1 NID2 MAP4K4 SPATA6 ANGPT2 ROBO1 SGK1 SLC18A1 PAX7 SVIP SPOCK1 SIX1 FLRT3 SLC25A37 RAI14 SSPN RIMBP2 SPTB BCAR1 CREB5 NEURL1 ANGPTL1 ALPL SLC9A1 SHLD1 TRAPPC9 TDRKH SLFN12 COL12A1 EDNRA CORO2B PRKD1 QTMAN ANXA6 PLEKHA2 CYB5R1 PRSS23 ABLIM2 ADAMTS1 RAPGEF2 BIRC2 NPTX2 ADGRG6 PLXNC1 SMOC1 DRD2 CUBN PDGFRL HUNK NPAS3 TBC1D32 MYBPH MCC CNTN3 COBL SHTN1 PDGFRB PDLIM3 TNIK ERRFI1 CFAP20DC RASEF SOX5 ITGA9 TCAF2 LYN CD9 CUEDC1 CDC42EP4 SERINC2 KCTD12 SYNPO2 FAM110A ARHGAP6 ARHGAP18 RGS4 PDGFRA TNNC2 PARD6B FAR2 NCKAP5 NPHP1 PAMR1 PCDHB14 INSYN2B CDK8 CARD19 IGLL5 MYOZ2 SEMA6A LMO2 CNIH3 SAMD9 MYEOV HAAO SH2B3 SDK1 TIAM1 CCDC85A PDLIM4 RRAS2 APOBEC2 PAM PCDH7 CDC14A CYFIP2 ABCC4 TTC33 LOX NRG2 CAVIN2 TSPAN5 CASZ1 MYLK ISOC1 OLFML2A LAMC2 B4GALT5 EDIL3 RND3 FILIP1L DUSP2 KLHL29 GUCY1A2 LIMK2 PLAT PCBP4 FBXO32 RELL1 EMP1 SEMA3C ELOVL3 SLC31A2 THBS1 PREX1 ITIH6 REEP1 PPP2R3A EDN3 FBXL5 SLC38A6 NT5DC3 MICAL2 MITF ATP1B1 LMO7 FRMD4A NALCN LRIG3 TMEM108 KLF12 DCBLD2 KLHL24 CALD1 MFGE8 MME PTPRU PRKCA ARHGEF28 TRIM55 LIMS3 ITGB3 PID1 IL7R RASL11B VIM ITGA1 COLEC12 H2BC18 HIVEP2 CHRM3 MEGF10 TSPAN9 TNFRSF19 SGIP1 PALM2AKAP2 KIF26B STK33 DOCK10 BCL6 THEMIS2 BRINP2 TNRC6C FERMT2 ITGB8 HS3ST3A1 ADAMTS2 SAMD4A TMC7 LIMCH1 SNX25 LRRC17 BHLHE41 TOM1 MYOF LDB3 TNFRSF21 SLC2A3 COL8A1 ANGPTL4 UACA FBXL14 AK5 TNNT2 TARS3 CYB561D1 PCDH8 KCNJ15 SERTAD4 TEK RCAN1 FGF1 SLC2A8 RBM20 RMND5A ADGRG1 CFL2 TSPAN7 MRAP2 ARHGAP24 RGS1 OLFM1 AK4 ITPRIPL2 EDN1 KITLG GNG2 TTC23 HEG1 BMERB1 SARDH NKX3-1 ARRDC2 POMZP3 SAMD5 ADAMTS14 ANK3 ANXA1 CDK18 EGFR OLFML2B F13A1 SHROOM3 NCOA7 PRR5L EFHD2 SCUBE1 ELL2 PCDH15 ASB5 PNPLA3 VASH2 PIPOX OTUD1 GALNT18 TGM2 HIF3A THBD HIP1 NEDD9 GCNT1 TMT1B BMP4 STAMBPL1 UPP1 SCN5A MYL10 SEMA3D HSPG2 APOLD1 SIX2 VWA5A TRIM62 DAAM1 SCG2 WDR81 SEL1L3 LRRC4 SP4 LIMS4 SPARC CPA4 GLRX RBMS3 ARSA POSTN COL9A2 PLXNA1 TACC2 FRMD3 DMD ZNF831 GALNT15 CDK15 IFIT1 PCSK2 PRICKLE2 NUDT3 ZNF521 SMN1 TTLL7 PEX2 DNMBP FOXO6 PAPPA TRNP1 PABIR1 SLC2A14 TMCC3 IFITM2 NXPH1 DAB2 LTBP2 STK17A CAV2 PDE4DIP CCN2 RHOJ EVA1A GABPB1 KLHL13

Column: 41467_2020_14684_MOESM12_ESM.xlsx-CASZ1_ChIPseq_in_Ctrl_cells-Nearest_Ensembl
Caption: a significant correlation in the observed CASZ1b-binding peaks (Supplementary Fig. 5a and Supplementary Data **9**)  Supplementary Data 9
Genes (44): CCSER2 MICAL3 L3MBTL3 BCOR KAZN HIVEP2 ARHGAP18 WDR45B ANKRD30BL LRRC17 SYBU AKAP6 LINGO1 ARHGEF18 GPR174 SAMD4A STAP2 SGPP2 TNRC6A FMN2 NOTCH2NLA FADD ST3GAL4 KREMEN1 CDKN2AIP FRG2 PDCD2L ASIP INSYN2A PHRF1 SPRY3 RASGEF1B GPRIN1 HHAT DHX32 CWH43 ARSA KRR1 GOLGA8K EAPP HS3ST4 FRG2B ZNF726 EYA4

Column: 41467_2020_14684_MOESM12_ESM.xlsx-Ty1_ChIPseq_in_Ctrl_cells-Nearest_Ensembl
Caption: a significant correlation in the observed CASZ1b-binding peaks (Supplementary Fig. 5a and Supplementary Data **9**)  Supplementary Data 9
Genes (363): PDE4DIP HELLS HECTD2 RAD51B SLC22A23 DHRS4 GABRG2 SPAG17 CDC42EP3 SLC5A1 NR2F2 RGMB OR4F6 PBX1 FBXO30 CRTAC1 MMADHC RCAN2 ANKRD30BL CABCOCO1 TM2D3 NAA11 STK38L KLHL41 WDR74 FMN2 HSD17B7 PRPS1 UTRN THOC2 RUMY2 TMEM207 IFIT1B INPP5A FRG2B PLEKHA5 TRIM43 TSLIG1 HS3ST1 DAAM1 ARRDC3 EGFR HHAT DRC11L FRMD6 PHRF1 TNC PIP4K2A APOB FADD LMOD2 DERA MAP3K15 ACTR10 MTMR2 PEG10 ADGRG6 SETD9 FOXP2 ANKFN1 SERTM1 CSNK1A1L GNG2 NPAS3 PRKD1 BASP1 VAPB SYBU NBPF12 MACROD2 NBPF1 RUNX2 SF3B5 PRMT2 CHST15 PROM1 NBPF20 DSG1 TMEM244 HEPACAM EPHA3 PCDHB1 SLC8A1 PDE4B GZMB TMEM135 PTPRG C10orf90 MROH2B FBXO11 NR4A2 SLBP ING1 SLC36A1 CFAP144 ARMH3 KMT5B SLX4IP LSM11 SMNDC1 JADE1 C7 CPXCR1 ATP6V1B2 ARHGAP25 CHD7 EIF2AK4 ATXN7L1 PTGER2 PIK3C2G GRAP SPATA6 AKAP13 SPRY1 OR11H1 ZNF423 FAM185A NFYC NCOA6 NOG CWH43 ARL11 KRR1 RUMY1 SAMD3 YTHDC2 BTBD3 HIVEP2 SIRT4 RYR2 EAPP CAPZA3 FH SLC38A4 CCSER2 SMOC1 RAD51AP2 ZNF264 CDC27 DCP1B CHD6 SMAD9 F13A1 ANO3 TRIM33 TRIB2 DNER DYNC2I1 CDKN2AIP GNG11 SLC35F4 GSG1 SDC2 PALS2 POU5F2 ZAR1L GNAI1 INSM1 USP17L26 CCDC71L F3 NSMCE2 GPR135 POTEH ATP8A2 PCNX1 HINT1 UCHL3 NRG2 SULF2 PARD3 FZD4 ARID5B NOTCH2 PDE4D SLITRK6 USP17L22 FGF13 PDCD2L SPTB BPIFB3 NBPF14 NEURL3 SMYD3 FOXD4L4 MICAL3 KMT2C CCT8L2 SNX13 VPS41 ADAT2 NBPF15 OR51T1 SHPRH MOXD1 ERAP2 ASB13 FZD1 POTEG INSYN2A FILIP1L SEMA3C FRG1 HS3ST4 CYP3A7 SATB1 FANK1 LRFN5 TANC2 IFT57 KALRN ARHGEF3 KDM5D FAM133B HMGCS1 RPS23 H4C6 OR4F15 DCBLD2 HNF4G RIN2 SMLR1 ZNF254 PSD3 CNGA1 ARSA ST3GAL4 XYLT1 XPNPEP1 PRR15 XPO1 TNS3 KIF2C RNF145 NTF3 OR11H12 ARHGEF28 METAP2 GOLGA8A ETV1 FGFR2 ALG10 SCEL ZNF595 FAM50B ABCG8 LINGO1 PHACTR3 SKAP2 PCLO VIT EPB41L2 SLCO3A1 NPY JPH1 VAC14 POM121L12 MAST4 ARSB CCN2 DYDC2 PIWIL1 GALNT15 SPATC1L GNAT3 GAS1 PHTF2 SLC38A1 GPRIN1 GPR174 POU2F1 NLGN3 IGFBP3 COL1A2 TRAK1 HS3ST2 NOTCH2NLA TSEN15 CDY2B PAPPA AJAP1 PCSK5 NBPF10 CYRIA ADCY8 TAC1 TBP SGPP2 KREMEN1 TPTE NPIPB11 SLC5A11 CDK6 SPIN4 ARRDC4 DDX3Y AIG1 DCN INSIG1 CHSY3 SELENOP OMA1 RLF RBMS1 APBB2 ANK3 LPA FRG2 PDE3A NT5C2 KAZN OR4C3 NCALD UBR3 RAB11FIP2 EYA4 RARS1 GRIK2 BMP15 GRAPL LRIG3 CECR2 SNTB1 SPRY3 SV2B MYRFL SMIM20 MARK1 GRM1 GKN2 HACE1 DACT1 MUSK AUTS2 SEC22B AP2A2 FOXD4L5 DHX32 ADAM12 C5orf22 IRX1 LHFPL6 ARHGAP18 ART1 PRKCB GPHN CYP7A1 ZNF664 EMP1 BTRC CHST11 BCOR CDY1B AEBP2 NSMAF FANCL CAV1 EXT1 SLC9C1 NPIPA7 TP53TG3 TSPAN3 ARHGEF18

Column: 41467_2020_14684_MOESM12_ESM.xlsx-Ty1_ChIPseq_in_Ctrl_cells-Gene_Name
Caption: a significant correlation in the observed CASZ1b-binding peaks (Supplementary Fig. 5a and Supplementary Data **9**)  Supplementary Data 9
Genes (368): RUMY2 AKAP13 CYRIA CDY1B CRTAC1 ARRDC3 OR4F15 ARHGAP18 NCALD HECTD2 YTHDC2 PIK3C2G GNAI1 GOLGA8A MACROD2 RARS1 FILIP1L HNF4G UBR3 SPATA6 BAGE APOB MROH2B KREMEN1 TRAK1 XYLT1 PROM1 MAST4 PHRF1 KDM5D FANK1 ASB13 NEURL3 SNX13 PRPS1 ARID5B ARRDC4 ETV1 PTGER2 ARHGAP25 XPNPEP1 SIRT4 PBX1 GPRIN1 LPA CDKN2AIP C10orf90 OR11H12 RCAN2 DCP1B LRFN5 C7 H4C6 SLC36A1 ANK3 PIP4K2A SLC8A1 NPIPB11 CCN2 ARHGEF18 PTPRG ZNF423 RNF145 ARSB RPS23 RBMS1 NBPF12 DERA PDE4D DHX32 MTMR2 ZAR1L FOXP2 CAV1 RAB11FIP2 ABCG8 FANCL PCDHB1 ADCY8 PDE3A CCDC71L PEG10 ATXN7L1 SEMA3C EIF2AK4 PDCD2L PCSK5 FRG2 VAPB FGFR2 SERTM1 TP53TG3 IGFBP3 ST3GAL4 SPRY1 FADD PPIAL4D POTEG INPP5A POTEA SF3B5 F3 SLITRK6 AJAP1 NR2F2 FRG1 USP17L22 SMYD3 DYNC2I1 CWH43 HIVEP2 COL1A2 TMEM244 SPTB LINGO1 SLCO3A1 KMT5B GAS1 SCEL PRKCB SYBU NBPF14 ARSA NR4A2 SKAP2 F13A1 IFIT1B ANKRD30BL PHTF2 GPHN RAD51B EGFR PHACTR3 SMOC1 KAZN CNGA1 HS3ST1 PAPPA ATP8A2 PDE4B FRMD6 HMGCS1 DHRS4 SMIM20 PLEKHA5 ART1 CHST11 PRSS41 KMT2C VIT GPR135 SPATC1L CDY2B TRIM33 GNG2 MICAL3 RUNX2 ZNF595 SMLR1 SLC38A1 PCNX1 NBPF1 IRX1 SV2B NT5C2 ZNF664 OR11H1 DCBLD2 HINT1 SLC22A23 VPS41 FOXD4L4 GRM1 POTEH FBXO11 THOC2 STK38L DAAM1 PARD3 GRIK2 INSYN2A CFAP144 FH BMP15 KIF2C SULF2 CPXCR1 GNG11 TNC NRG2 CYP3A7 GSG1 GABRG2 SEC22B BCOR FAM133B TM2D3 CHST15 AIG1 ADAT2 OMA1 ERAP2 CDC42EP3 CDK6 AEBP2 SLC5A1 CECR2 RGMB SPRY3 NSMCE2 BTBD3 SDC2 ANKFN1 NBPF15 JPH1 KALRN VAC14 USP17L26 UCHL3 POU5F2 POM121L12 EMP1 FZD4 NPIPA7 TSPAN3 NCOA6 GRAP PRR15 BAGE5 IFT57 PIWIL1 ADGRG6 XPO1 SAMD3 SMNDC1 NTF3 DRC11L OR51T1 HS3ST2 DNER ACTR10 METAP2 INSIG1 SPATS1 UTRN INSM1 DACT1 MYRFL FBXO30 MOXD1 MAP3K15 SLC5A11 POU2F1 RAD51AP2 BPIFB3 DCN LHFPL6 SATB1 RLF ARHGEF28 TMEM207 LSM11 HSD17B7 GNAT3 NOTCH2 ZNF264 EPB41L2 TAC1 GZMB LMOD2 TANC2 OR4F16 MUSK MARK1 NPAS3 SLC38A4 HS3ST4 ARL11 CDC27 AP2A2 SNTB1 NBPF10 KLHL41 DSG1 WDR74 NBPF20 SMAD9 CSNK1A1L CAPZA3 EAPP CHD7 SPAG17 NFYC SLC9C1 CCT8L2 GKN2 DDX3Y SPIN4 SHPRH FRG2B GPR174 OR4F6 NOG PCLO EXT1 CCSER2 GRAPL RUMY1 TPTE CHSY3 ZNF254 CHD6 ANO3 FAM185A ARHGEF3 TBP JADE1 HACE1 SLBP NAA11 RIN2 PSD3 MMADHC SETD9 SLX4IP TSLIG1 OR4C3 NLGN3 ATP6V1B2 EYA4 PRKD1 CABCOCO1 ING1 TNS3 NPY C5orf22 BASP1 NSMAF FMN2 FGF13 HEPACAM FOXD4L5 AUTS2 FZD1 HHAT APBB2 SGPP2 TRIM43 ADAM12 SLC35F4 SELENOP TMEM135 HELLS FAM50B DYDC2 BTRC LRIG3 TRIB2 RYR2 KRR1 CYP7A1 PDE4DIP TSEN15 PRMT2 EPHA3 GALNT15 ALG10 ARMH3

Column: 41467_2020_14684_MOESM10_ESM.xlsx-CASZ1b_regulated_MYOD_targets-GENE_SYMBOL
Caption: pRb repressed genes were negatively enriched (Fig. 4e–h, Supplementary Fig. 4d, and Supplementary Data **7**)  Supplementary Data 7
Genes (85): PSMC3 DBN1 MYOG SCRIB KLHL5 HMGCS2 ATP2A1 TMEM129 CKM HS2ST1 HDAC11 MYH3 HSPB8 IGFBP5 TNNI2 FAM241A TMCC3 STAM FCER1G CHRNG CCND3 TNNT2 DCAKD GYS1 TNNC2 CPEB3 PRSS23 PVR ANXA11 MEF2A MYL11 BCL6 DYSF VKORC1 ANKS1B HIP1 CFL2 RHOB PPFIA4 KLHDC10 AKT2 KIF5C PACS2 RBM25 CHRNB1 MYOD1 IGF2 HRC NAV2 KLF5 HES6 ACTA1 PDLIM3 MYL1 RB1 CPSF6 LMNB2 PLEKHO1 SH2B1 KIFC3 ENO3 STK17B SCHIP1 CHRNA1 GADD45G BIN1 RUNX1 CD82 TFRC FZD3 LRP4 PBXIP1 CDKN1A PRND TNNT3 PRKAR2B VASH2 CACNA2D1 CELF1 MYL4 DMPK LGALS4 MYBPH ATP1A1 AGPAT5
